Paper: PMC5636842
Gene lists read by software from the paper's tables and supplementary files (Rummagene). Names were converted to human gene symbols, whatever the organism studied; row order is not kept.

Column: 41467_2017_921_MOESM3_ESM.xlsx-Supp_Table_2-Supplementary_Data_2_Frequency_of_different_types_of_alterations_in_HR_genes_pan-cancer; 41467_2017_921_MOESM2_ESM.xlsx-Sheet1-Supplementary_Data_1_List_of_homologous_recombination_HR_related_genes
Caption: to define the prevalence and biological impact of pathogenic somatic and germ-line mutations in 10**2**  Supplementary Dataset 2
Genes (100): ABL1 ABRAXAS1 ATM ATR ATRIP BABAM1 BABAM2 BAP1 BARD1 BLM BRCA1 BRCA2 BRCC3 BRIP1 CDK12 CHEK1 CHEK2 DMC1 DNA2 DNMT3A EME1 EME2 ERCC4 EXO1 FAAP100 FAAP20 FAAP24 FAN1 FANCA FANCB FANCC FANCD2 FANCE FANCF FANCG FANCI FANCL FANCM FEN1 FIGNL1 GEN1 H2AX HELQ KAT5 MDC1 MRE11 MUS81 NBN NONO PALB2 PARP1 PIAS1 PIAS4 POLN POLQ RAD1 RAD17 RAD50 RAD51 RAD51AP1 RAD51B RAD51C RAD51D RAD52 RAD54B RAD54L RAD9A RBBP8 RECQL RECQL4 REV1 RIF1 RMI1 RMI2 RNF168 RNF169 RNF4 RPA1 RPA2 RPA3 RTEL1 SETMAR SFR1 SLX1A SLX1B SLX4 SMC1A SMC3 SMC5 SPIDR TIMELESS TIPIN TOPBP1 TP53BP1 UIMC1 USP1 USP11 WRN XRCC2 XRCC3

Column: 41467_2017_921_MOESM6_ESM.xlsx-Sheet1-Unnamed_2
Caption: of any other bi-allelic alteration, consistent with these alterations being putatively pathogenic. Of these 1**5**  Supplementary Dataset 5
Genes (25): ATM ATR BAP1 BARD1 BLM BRCA1 BRCA2 BRCC3 BRIP1 CDK12 CHEK2 DNMT3A FANCA FANCC FANCD2 FANCI FANCM MDC1 NONO PALB2 POLQ RAD51C RAD51D SMC5 WRN

Column: 41467_2017_921_MOESM2_ESM.xlsx-Sheet1-Unnamed_1
Caption: in ovarian, breast, and prostate cancer have been associated with response to HR directed therapies**1**  Supplementary Dataset 1
Genes (24): BABAM2 BRCA2 BRCC3 EME1 FAAP100 FAAP20 FAAP24 FAN1 FANCG FANCI H2AX MRE11 PALB2 PARP1 RAD17 RAD51B RBBP8 REV1 SEM1 SLX1B SLX4 SMC1A SPIDR UIMC1

Column: 41467_2017_921_MOESM5_ESM.xlsx-Sheet1-Unnamed_2
Caption: in BRCA1, two in BRCA2, and five in CDK12 (Fig. 3b and Supplementary Data **4**)  Supplementary Dataset 4
Genes (8): ATM BRCA1 BRCA2 BRIP1 CDK12 FANCM POLQ RAD51D
